Gene lists read by software from the paper's tables and supplementary files (Rummagene). Names were converted to human gene symbols, whatever the organism studied; row order is not kept.

Genes (10): COL5A1 COL6A1 COL2A1 COL3A1 COL7A1 COL17A1 COL4A2 COL1A1 COL9A1 COL11A1
Column: mv-v14-652.nxml--Collagen_mRNA
Caption: total of 1 μl of the two specific flanking primers (50 μM) was added (**Table 1**)  Overview of all primers used in the RT–PCR analysisCOL1A1COL2A1COL3A1COL4A2COL5A1COL6A1COL7A1COL9A1COL11A1COL17A1

Paper: PMC2276182
